Paper: PMC10070278
Gene lists read by software from the paper's tables and supplementary files (Rummagene). Names were converted to human gene symbols, whatever the organism studied; row order is not kept.

Column: 41598_2023_32495_MOESM4_ESM.xls-Sheet1-Table_S4_Possible_target_genes_for_Ligustilide
Caption: genes (Fig. 2A, Table S3) and 204 possible targets of LIG (Fig. 2B, Table **S4**)  Supplementary Table S4
Genes (203): ABCB1, ABCC1, ACBD7, ACHE, ACP3, ACR, ADAM10, AHR, AKT1, ALK, AMD1, ANP32A, ANXA3, AOC3, APIP, AR, ARHGAP11A, ARHGEF12, ATG14, BCL2, BDNF, BECN1, BMP3, BRCA1, CA1, CACNA1I, CALML3, CANT1, CAPN1, CAPN2, CASP3, CASP8, CASP9, CAT, CCK, CCL2, CCND1, CCNE1, CD36, CHRNA1, CHRNA3, CHRNA4, CHRNB1, CHRNB4, CHRND, CHRNG, CITED2, CPSF3, CREBBP, CTH, CTNNB1, CXCL8, CXCR4, CYB5B, CYCS, DAB1, DAPK3, DENR, DGAT2, DHRS4, EDC3, EGF, EIF2AK2, EIF4E, ESR1, F2, FBP1, FIS1, FLOT2, FOXO1, FTL, GABRA1, GAD1, GCM1, GFAP, GOT1, GPI, GPT, GSTA1, HDAC6, HDAC7, HIF1A, HMGB2, HMGCR, HMOX1, HNRNPLL, IFI16, IGF1, IL10, IL1B, IL2, IL6, ITPKC, JUN, KDR, KEAP1, KL, MAP2, MAPK14, MAPK3, MAPK8, MDM2, MEX3D, MFN1, MFN2, MGAM, MMP2, MOG, MOGAT3, MTA1, MTOR, MYC, MYD88, MYNN, NAGK, NDC80, NFE2L2, NFKB1, NLRP3, NME2, NMRK1, NMT1, NOS2, NOS3, NPL, NQO1, NR1D2, NR1I2, NR3C2, NR4A1, NUCB1, OCLN, OGG1, OSTC, P4HB, PDE5A, PGAM1, PGR, PIK3CA, PLA2G2A, POLR1F, POLR2H, PPA1, PPARG, PRKAA2, PRKCQ, PRKD2, PRPS1, PRRX2, PTGS1, PTGS2, PTPRF, PTPRN, RAB31, RAB5C, RAC1, RBP3, RELA, REPS1, REPS2, RGS18, RGS6, RHO, RHOA, ROS1, RPS3, RUFY3, RUNX1T1, RXRA, S100A11, S100A8, S100P, SATB2, SIN3B, SLC7A11, SMG7, SNU13, SOD1, SRARP, SRC, SRP19, SST, STAT3, TAF9, TBC1D14, TJP1, TLR4, TNF, TNKS, TNNC2, TP53, TPK1, TRPA1, TRPM8, UEVLD, UGDH, UNG, USP14, USP19, VAV1, VEGFA, VPS4B, XPOT

Column: 41598_2023_32495_MOESM5_ESM.xls-Sheet1-Table_S5_The_intersection_of_depression-related_genes_with_target_genes_of_Ligustilide
Caption: (Fig. 2B, Table S4). By comparison, we obtained 150 intersecting genes (Fig. 2C, Table **S5**)  Supplementary Table S5
Genes (150): ABCB1, ABCC1, ACHE, ACP3, ACR, ADAM10, AHR, AKT1, ALK, AMD1, AOC3, AR, ARHGAP11A, ATG14, BCL2, BDNF, BECN1, BRCA1, CA1, CACNA1I, CANT1, CAPN1, CAPN2, CASP3, CASP8, CASP9, CAT, CCK, CCL2, CCND1, CD36, CHRNA1, CHRNA3, CHRNA4, CHRNB1, CHRNB4, CHRND, CHRNG, CITED2, CREBBP, CTH, CTNNB1, CXCL8, CXCR4, CYCS, DAB1, EDC3, EGF, EIF2AK2, EIF4E, ESR1, F2, FBP1, FIS1, FOXO1, FTL, GABRA1, GAD1, GFAP, GPI, GPT, HDAC6, HIF1A, HMGCR, HMOX1, IFI16, IGF1, IL10, IL1B, IL2, IL6, JUN, KDR, KEAP1, KL, MAP2, MAPK14, MAPK3, MAPK8, MDM2, MFN1, MFN2, MGAM, MMP2, MOG, MTA1, MTOR, MYC, MYD88, NFE2L2, NFKB1, NLRP3, NME2, NMT1, NOS2, NOS3, NQO1, NR1D2, NR1I2, NR3C2, NR4A1, NUCB1, OCLN, OGG1, P4HB, PDE5A, PGR, PIK3CA, PLA2G2A, POLR1F, PPA1, PPARG, PRKAA2, PRPS1, PTGS1, PTGS2, PTPRF, PTPRN, RAC1, RBP3, RELA, REPS1, RGS6, RHO, RHOA, ROS1, RPS3, RUNX1T1, RXRA, S100A8, S100P, SATB2, SIN3B, SLC7A11, SMG7, SOD1, SRC, SST, STAT3, TJP1, TLR4, TNF, TNKS, TP53, TRPA1, TRPM8, UEVLD, UGDH, VAV1, VEGFA

Column: 41598_2023_32495_MOESM2_ESM.xls-Sheet1-Table_S2_The_size_and_coordinates_of_the_grid_boxes_and_the_docking_parameters; 41598_2023_Article_32495.nxml--Protein
Caption: and coordinates of the grid boxes and the docking parameters are shown in Table **S2**  Supplementary Table S2
Genes (18): AKT1, AR, CASP3, CCND1, CREBBP, EGF, ESR1, HIF1A, IL1B, IL2, IL6, MAPK14, MAPK3, MYC, SRC, STAT3, TLR4, TP53
